Gene lists read by software from the paper's tables and supplementary files (Rummagene). Names were converted to human gene symbols, whatever the organism studied; row order is not kept.

Genes (58): AP4B1, B3GALT4, BAK1, BCL2L15, C1orf122, CUTA, DAXX, DCLRE1B, DDX6, GRB7, GSDMB, H2AC7, H3C4, HFE, HIPK1, HMGN4, ICAM3, IKZF3, MAGI3, MANEAL, MMEL1, MTF1, NCOA5, OLFML3, OR12D3, OR14J1, OR2B3, OR2H2, OR2J2, OR2J3, OR2W1, OR5V1, ORMDL3, PFDN6, PHLDB1, PHTF1, PRXL2B, PUS10, RAB5B, RAVER1, RGL2, RPS18, RSBN1, SLC12A5, SPATA31F1, SUOX, TMPRSS3, TNFRSF14, TREH, TRIM27, TTC34, VPS52, WDR46, YRDC, ZBTB22, ZBTB9, ZNF311, ZSCAN23
Column: pone.0167212.s004.docx-0-Gene_symbol
Caption: **S2 Table**  The 76 ‘European-specific’ RA-associated genes newly detected by gene-based association study.Note: ‘Chr’: Chromosome, ‘-‘: not available, ‘Start’ and ‘stop’: Genomic Location.(DOCX)  Click here for additional data file

Genes (53): ABCF1, ATAT1, BRD2, BTN3A1, BTN3A3, C6orf136, CDSN, DHX16, FLOT1, GPX5, H4C5, HLA-A, HLA-DMA, HLA-F, HLA-G, HSP90AB1, IER3, KIFC1, LEMD2, MAS1L, MLN, MRPS18B, NKAPL, NRM, OR10C1, OR11A1, OR12D2, OR2B6, PGBD1, POLR1H, POU5F1, PPP1R10, PPP1R11, PPP1R18, PRR3, RNF39, SCAND3, SLC35B2, SYNGAP1, TCF19, TMEM151B, TUBB, UBD, UQCC2, ZKSCAN3, ZKSCAN4, ZKSCAN8, ZNF165, ZSCAN12, ZSCAN16, ZSCAN26, ZSCAN31, ZSCAN9
Column: pone.0167212.s003.docx-0-Gene_symbol
Caption: **S1 Table**  The 71 RA-associated genes ‘overlapped’ in Asians and Europeans and newly detected by gene-based association study.Note: ‘Chr’: Chromosome, ‘-‘: not available, ‘Start’ and ‘stop’: Genomic Location.(DOCX)  Click here for additional data file

Genes (62): AARS2, ABT1, BTN1A1, BTN2A1, BTN2A2, BTN3A2, CARMIL1, CEP43, DRC5, GPX6, H1-1, H1-2, H1-3, H1-4, H2AC1, H2AC12, H2AC13, H2AC14, H2AC15, H2AC16, H2AC17, H2AC4, H2AC6, H2AC8, H2BC1, H2BC12, H2BC13, H2BC14, H2BC15, H2BC17, H2BC3, H2BC5, H2BC9, H3C1, H3C10, H3C12, H3C2, H3C3, H3C7, H3C8, H4C1, H4C11, H4C12, H4C2, H4C6, H4C7, H4C8, HFE, MAPK13, MAPK14, OR2H1, POM121L2, PRSS16, RNASET2, SCGN, SLC17A1, SLC17A2, SLC17A3, SLC17A4, SLC26A8, TRIM38, ZNF322
Column: pone.0167212.s005.docx-0-Gene_Symbol
Caption: **S3 Table**  The 74 ‘Asian-specific’ RA-associated genes newly detected by gene-based association study.Note: ‘Chr’: Chromosome, ‘-‘: not available, ‘Start’ and ‘stop’: Genomic Location(DOCX)  Click here for additional data file

Paper: PMC5127563
